Paper: PMC6592042
Gene lists read by software from the paper's tables and supplementary files (Rummagene). Names were converted to human gene symbols, whatever the organism studied; row order is not kept.

Column: v1.xml-Table_4-FH-PP_vs_hESC-MEC
Genes (19): HNF1A SREBF1 ONECUT1 TP53 MYC NFE2L2 GATA1 FOS CEBPA FOXA2 CTNNB1 SMARCA4 CREBBP SMARCB1 RELA HNF4A FOXO1 CEBPB SP1

Column: v1.xml-Table_4-Unnamed_3
Genes (20): MYC NFKBIA FOXO1 FOS CEBPB TP63 HNF1A RELA CTNNB1 HTT JUN STAT3 TP53 CREB1 SP1 HIF1A CEBPA HNF4A NFE2L2 SMARCA4

Column: v1.xml-Table_4-Unnamed_6
Genes (20): SP1 E2F1 STAT3 HTT CTNNB1 FOXO1 SMARCA4 CREB1 CCND1 HNF4A FOXO3 MYC CDKN2A TP53 CEBPB RB1 HNF1A NUPR1 E2F4 TCF3
